Paper: PMC8346547
Gene lists read by software from the paper's tables and supplementary files (Rummagene). Names were converted to human gene symbols, whatever the organism studied; row order is not kept.

Column: main.nxml--Enzyme
Caption: an exploratory analysis of known brush border enzymes these were broadly reduced in SAM (**Table 2**)  Digestive enzyme genes in the three groups3.4.21.4PRSS2PRSS3PGCCPA2CPA33.4.21.9DPP4GGT1ENPEPANPEPFOLH1ACEMMEMEP1B3.1.3.1SIMGAMLCTTREH3.1.1.3
Genes (17): ACE, ANPEP, CPA2, CPA3, DPP4, ENPEP, FOLH1, GGT1, LCT, MEP1B, MGAM, MME, PGC, PRSS2, PRSS3, SI, TREH

Column: mmc1.docx-0-Symbol
Genes (16): CD22, CR2, CXCL13, EIF3CL, FDCSP, HBA2, HLA-DRB4, IFI44, IFI44L, IFI6, ISG15, LIPF, MS4A1, REG1B, TCL1A, VPREB3

Column: mmc1.docx-1-genename
Genes (34): ANKRD30BL, ASCL5, ASIP, CCT8L2, CT45A3, DMBX1, GALR3, GJD2, H3C13, HUS1B, KRTAP1-1, KRTAP5-3, LCT, MRGPRX3, MT3, NANOS2, OR10G2, OR1D2, OR2W3, OR4Q3, OR5C1, PCDHA4, PCDHA5, PENK, PLAAT1, PRAMEF10, PRSS38, RSPH6A, SLC35G3, SLCO1A2, UBTFL1, VPREB1, ZFR2, ZNF541

Column: mmc1.docx-2-genename
Genes (219): A4GNT, ABRAXAS1, ACP4, ADH6, AKR1B15, ALDH3A1, AMPD1, ANKHD1-EIF4EBP3, ANKS1B, ANXA10, AQP5, ASAH2B, ASPDH, ATP6V1C2, AZGP1, B3GAT2, BBIP1, BDNF, BGLAP, BIVM-ERCC5, BMP6, BSCL2, C19orf18, C1orf56, C6orf163, C6orf58, CABP7, CAPN12, CASKIN1, CC2D2B, CCDC152, CCDC73, CDNF, CERKL, CFAP221, CFAP73, CGREF1, CHAD, CHIT1, CHODL, CHRNE, CIART, CIMIP2A, CLVS1, CNDP1, CNGA1, CNTD1, CNTFR, COG5, COMMD3-BMI1, CPNE6, CTAGE15, CXorf65, CYP1A1, CYP21A2, CYP2C18, CYP4F3, DCST2, DDO, DEFB131A, DNAJB13, DOC2A, EIF3CL, EMILIN3, EPHX1, F5, FAM13C, FAM151A, FAM25A, FEV, FGF5, FMO4, FOXH1, FTCD, FUZ, GABRE, GARIN1A, GCNT4, GGTLC1, GGTLC2, GOLGA6L22, GP2, GPR65, GPR75-ASB3, HABP2, HBA1, HBA2, HLF, HOGA1, HOXA7, HSD11B2, IGLL5, IL24, JCHAIN, KCNJ13, KIAA0825, KLK1, KLKB1, KMO, LBX2, LDLRAD2, LENG9, LEPR, LHB, LIPF, LRAT, LSMEM2, LY6G5C, LYPD1, LYPD8, MAP3K12, ME1, MED31, MGST1, MICOS10-NBL1, MISFA, MMP19, MRNIP, MS4A15, MSLN, MSMB, MT1A, MT1B, MT1F, MTMR7, MUC6, MXD3, MYO18A, MYOT, NALF1, NAT2, NEDD8-MDP1, NEK10, NEK5, NME7, NPIPB5, NT5E, NUP62CL, OR2A4, OR2B6, PCGF2, PDIA2, PEX10, PGC, PHGR1, PHKG1, PLAC8L1, PLCH2, POLR3H, PPAN-P2RY11, PPP1R36, PRCD, PREPL, PRR29, PRR4, PRSS16, PSMC3IP, PSORS1C1, RAPGEFL1, RFPL3, RPS10-NUDT3, RPS17, S100A1, SARM1, SCN3B, SCTR, SERINC4, SERPINA4, SERPINB5, SERPINB9, SERPINI2, SETD6, SIGLEC15, SLC23A3, SLC46A3, SLC47A2, SLC4A7, SLC5A12, SLC6A12, SLC6A13, SNX22, SNX32, SORD, SPDEF, SPDYA, SPTLC3, STRIP2, STX19, SULT1C3, SULT1E1, SYNC, TAS2R20, TBC1D3, TBC1D3C, TCN1, TEX29, TEX35, TFB1M, TFF2, TGIF2-RAB5IF, TLX1, TM4SF4, TMEM120B, TMEM132E, TMEM200B, TMEM209, TMEM52, TMOD1, TNIP3, TPSG1, TTBK1, UGT1A6, UGT1A7, USP2, VIPR1, WNT7B, ZACN, ZNF138, ZNF585B

Column: mmc1.docx-4-genename
Genes (147): ACP4, ACRBP, ADH4, ADH6, AMPD1, ANKRD12, ANKRD20A1, ANKRD26, ANKRD36, APOB, APOBEC3C, ARID4A, ATRX, BDNF, BOD1L1, BRD10, BRD4, BRIP1, BROX, CES3, CFAP221, CHAD, CHD7, CMIP, CNDP1, CNTFR, COL25A1, CPNE6, CSPP1, CWF19L2, CYP1A1, CYP2B6, CYP2C19, CYP3A4, CYP3A7, CYP4F2, DIRAS2, EBLN2, ENPP3, EPHX1, ESF1, FAM133B, FAM222A, FAM25A, FOXK1, GCNT4, GOLGA6L6, GOLIM4, H2AB3, HACD2, HBA2, HLF, HMGN5, HNRNPH2, HOXA7, HRH2, HSPB6, HYPK, INO80B, KCNJ13, KCNK15, KIAA0825, KLF6, KMT2E, LDHD, LIPF, LMBRD2, LUC7L3, LYPD8, MAB21L3, MAP1B, MATN2, MBOAT1, MIA2, MS4A15, MSLN, MUC6, NBPF10, NCOA2, NCOR1, NEK10, NEMF, NEXN, NFIX, NPIPB5, NT5E, NUTM2D, ONECUT2, OR2A4, PHIP, PNISR, PPIG, PPP1R12A, PRRC2C, PURA, RAD54L2, RBM25, RPS17, RSBN1L, RSF1, SATB2, SCLY, SCTR, SEMA3E, SEMA6C, SFRP2, SI, SIGLEC15, SLC11A2, SLC13A2, SLC26A3, SLC28A2, SLC34A2, SLC4A7, SLC5A12, SLC5A4, SLC6A12, SORD, SPON1, SREK1, SRRM1, SRSF11, TACR2, TAF3, TBC1D3, TGIF2-RAB5IF, THOC2, TLR3, TLX1, TM4SF4, TMEM132E, TMPRSS15, TRHDE, TRIM56, UGT1A1, UGT1A10, UGT1A3, UGT1A4, UGT1A5, UGT1A7, UGT2A3, ZBTB20, ZBTB7A, ZC3H13, ZNF281, ZNF585B, ZNF827
